Paper: PMC11748760
Source: Rummagene, which extracts columns of genes from supplementary tables. Genes are given as human symbols even where the study used another organism, and not in the table's order.

Column: NIHMS2044445-supplement-3.xlsx-Table_S2-Unnamed_2
Genes (488): ABI1, ACBD3, ACTL6A, ACTN1, ACTN4, ADNP2, AFDN, AGO2, AGTRAP, AHNAK2, AIMP1, AKAP11, AKAP9, ALS2, ALYREF, ANXA1, APEX1, API5, APPL1, ARAP1, ARFGAP1, ARFGAP3, ARHGAP12, ARID1A, ASH1L, ATF1, ATG13, ATG16L1, ATG2A, ATG2B, ATG9A, ATL3, ATP1A1, ATP2C1, ATP6V1A, ATP6V1B2, ATXN2, ATXN2L, AURKB, AZI2, BAZ1A, BCAS3, BCLAF1, BET1, BOP1, BRD7, BSDC1, BUD13, CALCOCO1, CALCOCO2, CAMK2D, CAPRIN1, CARM1, CBX3, CCAR1, CCDC50, CCPG1, CD2AP, CDC42, CDC42BPB, CELF1, CERT1, CHERP, CLCC1, CLTA, CLUH, CMAS, CMTR1, CNN1, CNN2, CNN3, CPSF2, CPSF6, CPSF7, CRACR2A, CSDE1, CSE1L, CSTF3, CTNNB1, CTNND1, CUEDC1, CUX1, CWF19L2, DCBLD2, DDX17, DDX42, DDX5, DFFA, DHX38, DHX9, DLG1, DNAJB12, DNAJB2, DNAJC13, DNM1L, DNMT1, DPF2, DYNC1LI1, ECD, ECE1, EFHD2, EHBP1, EHMT1, EIF2AK4, EIF3C, EIF4A1, EIF4A3, EIF4G1, ELAC2, ELAVL1, EPB41L2, EPB41L3, EPG5, ERH, EWSR1, FAM114A1, FAM120A, FIP1L1, FKBP8, FLNB, FLNC, FMR1, FNIP1, FRMD4A, FTH1, FTL, FUBP1, FUBP3, FUS, FXR2, FYCO1, G3BP1, G3BP2, GABARAPL2, GABPA, GCC2, GDAP2, GIGYF2, GLI3, GOLGA2, GOLGA5, GOPC, HDGF, HDLBP, HEXIM1, HIP1R, HMGB1, HMGCS1, HNRNPA0, HNRNPA1, HNRNPA2B1, HNRNPA3, HNRNPAB, HNRNPD, HNRNPDL, HNRNPF, HNRNPH1, HNRNPH2, HNRNPH3, HNRNPK, HNRNPL, HNRNPM, HNRNPR, HNRNPU, HNRNPUL1, HSPA5, IGBP1, IGF2BP2, IK, ILF2, ILF3, ILK, ING3, IQGAP1, IRF2BP2, ISG20L2, ITGA3, ITSN2, JUN, KEAP1, KHDRBS1, KHSRP, KIF21A, L3MBTL3, LAMP1, LAMTOR1, LARP4, LARS1, LAS1L, LCOR, LGALS3, LIMA1, LIMS1, LMNA, LPIN1, LRWD1, LSR, MAGED1, MAP1A, MAP1B, MAP1LC3B, MAP3K4, MATR3, MBD1, MCM3, MCM5, MEAK7, MED13, MED19, MICALL2, MIF, MINK1, MISP, MLLT6, MNAT1, MOCOS, MPHOSPH8, MSI2, MT1E, MT2A, MTMR3, MTMR4, MVP, NAA15, NAPG, NARS1, NBR1, NCKAP1, NCOA3, NCOA4, NEDD4, NEK9, NELFA, NELFE, NFATC2, NFATC4, NFIB, NFIC, NFXL1, NMT1, NOAZFP, NOB1, NOC2L, NOLC1, NONO, NSMAF, NUCLEOLIN, OAS3, OPTN, OSBP, OSBPL11, OSBPL9, PABPN1, PAIP1, PARP1, PCM1, PDGFRB, PDS5A, PDXDC1, PES1, PGRMC1, PGRMC2, PHAX, PHETA1, PHF2, PHRF1, PI4K2A, PIK3R4, PIP4P1, PLEC, PLK1, PLRG1, POGZ, POLR2A, POLR2B, POR, PPIA, PPM1G, PPP1R10, PPP1R12A, PQBP1, PRCC, PRDM2, PRKAR1A, PRKCD, PRKCI, PRPF19, PRRC2A, PSME3, PSPC1, PTBP1, PUF60, PUM1, PUM2, PXN, QKI, QRICH1, RAB13, RAB14, RAB18, RAB1B, RAB2A, RAB31, RAB3GAP1, RAB3GAP2, RAB5C, RAB7A, RABGAP1, RACGAP1, RAI14, RAVER1, RB1CC1, RBFOX2, RBM10, RBM12, RBM14, RBM15B, RBM17, RBM26, RBM27, RBM4, RBM5, RBM6, RBMS2, RBMX, RC3H1, RCN1, RECQL, REPS1, RETREG3, RHEB, RHOG, RIOX1, RNF168, RNF20, RNF40, ROBO1, RPA1, RPL11, RPL19, RPL23A, RPRD1B, RPRD2, RPS27A, RPS5, RRAGC, RRP8, RUNX1, RUVBL1, SAFB2, SAR1A, SART1, SART3, SCAF4, SCAF8, SCAMP1, SCAMP3, SCYL1, SERBP1, SETD1A, SF3A1, SF3B1, SFN, SFPQ, SGO2, SLC12A9, SLC35E1, SMARCC2, SMCHD1, SMCR8, SNAP29, SNIP1, SNRNP200, SNRNP70, SNW1, SNX12, SNX18, SNX3, SNX9, SON, SPTAN1, SPTBN1, SQSTM1, SRGAP2, SRRM2, SRRT, SRSF1, SRSF9, SS18L1, STAT1, STAU1, STK24, STK4, STX12, STX17, STX5, STX7, STX8, SUPT5H, SUPT6H, SYNCRIP, SYNPO, TAB2, TACC1, TAF15, TAGLN2, TARDBP, TAX1BP1, TBC1D15, TBC1D17, TBC1D2B, TBC1D5, TBK1, TCERG1, TCF12, TCF20, TDRD3, TEX2, TEX264, TFIP11, TFRC, THRAP3, TJP1, TJP2, TKT, TM9SF3, TMEM43, TMF1, TNIP1, TNS1, TNS2, TOLLIP, TOM1, TOM1L2, TPM3, TRIM21, TRIM28, TRIM56, TRIP11, TSR1, TTF1, TTLL12, TYMS, UACA, UBAP2, UBAP2L, UBQLN1, UBQLN2, UHRF1, UHRF2, ULK1, UPF1, USO1, USP10, USP9X, UTP14A, VAMP7, VAPA, VPS13B, VPS16, VPS35, VPS37B, VTI1B, WAC, WASF2, WASHC2C, WBP11, WBP4, WDHD1, WDR70, WDR91, WFS1, WIPI2, XRCC5, XRCC6, XRN2, YBX1, YLPM1, YY1, ZC3H14, ZFC3H1, ZFR, ZFYVE1, ZMYM3, ZNF106, ZNF148, ZNF428, ZYX
